Paper: PMC5571516
Source: Rummagene, which extracts columns of genes from supplementary tables. Genes are given as human symbols even where the study used another organism, and not in the table's order.

Column: JCMM-21-1698.nxml--CD_marker
Caption: As shown in Table **1**  Endothelial markers used for detecting EMPsCD31CD51CD54CD62ECD105CD106CD144CD146
Genes (7): SELE, VCAM1, PECAM1, ITGAV, ICAM1, CDH5, MCAM
